Paper: PMC9549172
Gene lists read by software from the paper's tables and supplementary files (Rummagene). Names were converted to human gene symbols, whatever the organism studied; row order is not kept.

Column: Data_Sheet_1.docx-4-Gene_Symbol
Caption: System. GAPDH was selected as a reference gene. Sequences of primers are shown in **Supplementary Table 1**  Click here for additional data file
Genes (17): BCL2L13, CD8A, CD8B, CMTM8, DEFB121, ILF2, LEPR, LIF, LSM14B, NINJ1, PARD3, PCDHB1, PRKAG1, SAA4, SLC5A9, UCN, WNT8A
